Paper: PMC10667097 (part 1 of 6)
Gene lists read by software from the paper's tables and supplementary files (Rummagene). Names were converted to human gene symbols, whatever the organism studied; row order is not kept.

Column: 41589_2023_1392_MOESM3_ESM.xlsx-B_-N8C_Fab3b_profiling-Genes
Caption: in DIA mode consisting of one MS1 full scan followed by 32 MS2 windows (**Supplementary Data**)  Mass spectrometry data tables
Genes (2017): CHCHD6, AP5S1, AAR2, RANBP6, DDX3X, CEP170, HERC2, ISYNA1, DCAF1, DYNLL2, EIF3D, NELFA, RPL27, CAVIN1, DPM1, AKAP17A, ELOB, PQBP1, KLHDC2, DHX37, IFT140, GPN1, LRCH2, UBE2H, TRAFD1, COL18A1, CDK11B, FEM1B, GRWD1, HECTD3, LRRC59, PRMT1, PARD3, RNF138, LAMTOR1, APOA1, MRPL4, FBXL14, TTC7B, SAMM50, YWHAB, SUN1, ARHGAP20, EIF3F, UBE2M, HNRNPL, KHDRBS1, MTMR8, PMPCB, CIT, PIGS, NMT1, CSNK1G3, EIF3E, PSMC2, ARX, RPL21, PIK3C3, CCT7, FANCG, RECQL5, NDUFS8, PFN1, MMS19, SCAF8, RAC1, GSK3B, DRG1, CKB, INPP5K, NRBF2, FAAP100, RNPS1, YWHAZ, CTNND1, INTS9, MRPL40, TAOK1, ATG2B, KCTD9, ZCRB1, THOC5, DDX23, BRCC3, ATP6V0A2, DUT, AIMP2, KLHDC4, DCTN3, CLTA, KBTBD4, NUP58, MTHFD2, RRM1, VIM, GPC4, ARIH1, SLC3A2, VWA8, HNRNPDL, TFB1M, FBXO8, NACA, MAP3K15, DNAJA2, THOC2, ORM1, UBTF, FAM50A, DYNC1I2, NME1, NUFIP1, EIF3L, OGT, RPS15A, EIF3B, BUD31, SMC5, TRIP12, ANKRD28, EXOC2, ACTR10, HNRNPA0, SACS, SRRM1, FUS, NEURL4, CNOT1, SCAF1, RPL12, EIF3G, FEM1A, COPS5, GTPBP6, NSUN4, KRT8, EIF3H, PRKAA2, CSNK2A2, YWHAQ, TPM4, CKAP5, HMGB1, LTV1, TECR, ACAA1, FBXO30, DSG2, PSMB4, SDCBP, UQCRH, RABGEF1, VAPA, XPO5, PPIB, JPH1, DKK3, EEF1B2, DIDO1, SSR4, PARP1, UBR2, CCNT1, NUP188, PRAME, PNO1, TP53, DECR2, PADI2, PSMC6, RPS3A, SENP1, PCM1, TEX10, RAD50, DNPEP, BAIAP2L1, MBP, MTCL2, ATP6V1F, MYL6, TBKBP1, YEATS4, JUP, PDHX, TUBGCP6, TUBGCP2, LARS1, PPFIA3, KRT9, PHKB, KRT1, NCOR1, SERPINH1, RPL31, RCBTB2, SENP2, SNRPA1, GPHN, DEK, RPL24, FBXO10, SCO2, CNOT8, RTL10, CDC42EP1, LTN1, MRPL37, RP9, UTRN, HNRNPAB, DNAJC10, RANBP2, SGPL1, NUP155, SERPINA1, IPO8, RPS17, CCT8, RPS13, CANX, RUVBL2, LSG1, KCTD7, TUBA1B, TMEM33, NSRP1, THRAP3, EPPK1, CBX2, FAM133B, XRN2, LRRC58, PDCD4, ZNHIT2, NPM1, RBM17, CSTF1, PDK3, NPLOC4, CPS1, MTX2, BTBD2, CACYBP, NUP214, INTS5, CSNK1A1, SEC63, HAUS5, MRPS35, EFTUD2, TCERG1, NUDT21, RANBP9, ALDH3A2, MCCC1, NCBP1, DLAT, PGRMC1, RBM25, HMGXB4, AMOT, RRP7A, FAF1, DISC1, MRPS26, PSMD7, POLR2E, MRPS7, DHX40, NOSIP, TPI1, DSC1, UTP11, SF3B4, JCHAIN, CTNNB1, AP2S1, CSNK1E, IMPDH1, FLOT1, FBXW5, MSN, LONP1, RPS21, SRSF3, NOB1, PISD, RADX, EWSR1, HPRT1, HSP90AB1, UQCRC1, COMMD1, AP3D1, FBXO3, FRA10AC1, CPSF2, WDR82, CCT4, RPL18, EEF1G, RCC2, POLR2G, HNRNPF, GPATCH4, PTGDS, RPL9, GBF1, KLHL36, NIFK, SLC35E1, UTP14A, PHF8, DPH1, ATP6V1B2, CNOT12, RRP12, AUP1, PNP, HMGN2, RB1CC1, PUF60, APC, ZYG11A, MCM2, IPO5, VCP, BTF3L4, CFAP97, PSMA1, TXNDC5, FBXO21, HNRNPD, KLHL26, MRPL19, DHX30, SERF2, RNF41, COG1, TSSC4, DNAJC11, CDK12, RBM15, EIF2S2, AFF4, HBS1L, POLR1G, HNRNPU, RPL8, SRSF10, SCAF11, KLHL24, CKAP4, FBXL4, OBSL1, RAD23B, APPBP2, CYCS, MRPS14, PHKA1, FXR1, FBXW11, LSM14A, CCDC97, LSM12, CCDC22, C1QBP, BRAT1, HSPH1, SMNDC1, PSMC3, ACAD11, U2AF1L4, MYBBP1A, TPX2, POLR1C, NDUFAF4, CARD19, MRPS2, ALDH16A1, DHX38, FSAF1, AMBRA1, TUBB, PSME4, DYRK1A, DCUN1D5, NOP58, MACROH2A1, PSMA5, WBP11, ECI2, PTBP1, SNRNP70, PRPS1, C17orf75, RUBCNL, PPP1R10, CHEK1, TNPO3, SLC39A7, HPS5, RAN, LRPPRC, PRKDC, MRPS27, PTGES3, S100A9, ZC3H15, RBFA, SPAG5, CNOT11, PELP1, INTS14, FBXL17, RPS3, GSPT1, MRPL38, FKBP3, RTCB, RPL34, P3H1, DNAJA3, CRIPT, EXOC5, SNRNP27, RBMX2, MDN1, FANCL, ZWILCH, KRT4, SRXN1, LGALS3BP, MTREX, VPS41, HMGN1, GAN, AIFM1, CNOT10, CEP135, TTC7A, CLTB, RPS7, GLE1, HNRNPA2B1, DSP, PHF5A, LARP1, PPIL3, PHF6, NPM3, WDR18, DHX57, ADSS2, AURKA, RPLP1, RPS29, RPS18, COPG2, TRIP11, APOA2, AIMP1, SNU13, UCHL5, NHERF2, RPS23, BYSL, SNRPC, NIPSNAP1, DSG1, INA, HECA, TF, XPO7, TOP2B, ADD1, ZC3H4, NCAPH, TMEM201, SARM1, ISOC1, RPL14, TIMM13, SAP30, PRDX3, ERCC6, S100A8, PSMA6, PRRC2B, WDTC1, TUBA1C, MELK, RPAP2, CSRP2, COPB2, TTC21B, RCN2, RANGAP1, KLHL21, AMER1, PPIH, TJP1, SINHCAF, TAF7, GPR179, EEF1A1, SUB1, DDX56, BAG2, PSMD4, MRPS23, FBXO38, RTTN, NEDD8, NUCKS1, PHIP, HYCC2, IQGAP1, ZCCHC12, RELA, ZER1, DICER1, SDC2, MRPS22, CNOT2, DDX50, CDC25A, MRPS11, RUBCN, PARK7, FBXO48, CCP110, HAX1, PSIP1, KIF3A, NLRX1, RPS19BP1, PSMA2, ABCD3, MED9, ASPM, SPOP, CWC27, CDC5L, BAIAP2, PDHB, PDIA3, TSN, TOP1, IFT172, GTF2B, PSMD1, AKAP9, DYNC1H1, SPTBN1, TAGLN2, HPS3, UQCRC2, PIK3C2A, HSPA4, NCAPG, PPIA, NEU1, CEP128, ZW10, PPP6R3, FEM1C, CKS1B, SF1, COA7, VKORC1L1, ADAR, TRIP13, LARP4, GTF2E2, SREK1, ERCC8, KRT6A, PRMT5, MCM3, ELOC, MED27, ATP6V1D, MKLN1, KARS1, SMARCC1, KRT18, FMR1, MRE11, ACTB, PPA1, UBR4, FRYL, FBRS, NRM, SART1, HAUS2, HSPBP1, SMC1A, PRADC1, ERCC3, ERLIN2, SMC2, RALA, SSBP1, SOD1, SRSF5, PSMD6, NDE1, MED1, RANBP10, PFAS, NUDT16L1, MACF1, PHB1, PRKAR1A, CHD4, ABT1, FBXO28, VPS13B, DDX47, ATR, EDF1, RPL23A, KNOP1, METTL15, COPS6, ELOA, COPS3, PRKRA, CSTB, GPS1, RPS24, GEMIN6, SERPINC1, TRMT10C, SLIT2, CSE1L, KPNA4, NUP133, HNRNPK, MRPS33, PDIA6, SCFD1, MAP7D3, APOE, RSBN1L, RPL6, LDHB, NELFE, MED30, SLC25A6, HEXIM1, EMC7, LAS1L, GTF3C3, RSRC1, BCS1L, MYO1C, NF1, TMCC3, KRT19, SAP18, TXN, STEEP1, UBE2A, ANAPC5, CDC16, RPL38, EIF2B4, GSN, SND1, SRRM2, ERCC4, TFG, RPL18A, IPO7, TRAPPC3, GTF3C1, PRKAR2A, CCDC59, COG8, DCTN2, MEPCE, CEP97, TRMT112, CNOT6L, RBBP4, KIFC1, ATP5F1C, PNN, PSMB2, CDC123, MYH10, STAT1, ARHGAP19, USP39, SNRNP48, MRPL45, NUP62, ATXN2L, DYNC2I1, MYO18A, NSMCE4A, MPHOSPH10, RPA1, UTP18, FBXO7, CEP57L1, ESYT1, PANK4, DDX21, PDK2, TRIM44, MAEA, LAMTOR5, PML, SNAP47, CSNK2A1, RPS19, DNTTIP2, TPR, RNF25, DERA, SYNE3, POLRMT, NUP93, KCMF1, CBR1, IFT54, BECN1, FAM204A, COPS7A, PITRM1, GLUL, PSME3, SERPING1, YME1L1, MRPS18B, TOMM20, CST3, ING1, FAU, CPSF7, ATP6AP1, WDR26, CDC7, RUVBL1, PSMD10, CENPK, VBP1, PM20D2, DDB2, PHB2, PSMA4, KNG1, FEZ2, NUP98, STK11IP, PNISR, ANKRD54, LUC7L, ATP5IF1, CDK2, ERAL1, FBXO17, RRP15, NDUFA9, ZCCHC17, ATAD3A, ERH, TMEM183A, ERCC1, SFPQ, MLLT3, PSMD3, ING5, ENO1, U2SURP, ASB6, MLLT10, DCAF16, EIF3J, RPN1, CCT2, DCAF10, FBXO33, RPAP3, INTS8, XRCC6, SYNE1, PRMT9, TMEM43, ATP1A1, PPIL4, TRAPPC2L, TRIP4, KIDINS220, MED12, CS, TM9SF3, ATXN7L3, GNL1, CCAR2, GPX8, PDIA5, YBX1, HNRNPC, MRPS31, PES1, CCNT2, GART, GDI2, DARS1, TCOF1, KLHL12, FBXO5, IMPDH2, MCTP1, FBXL18, KLC2, RFC3, PIGK, SHPRH, EXOC4, YWHAE, GPATCH1, THOC6, MED8, PNMA1, WRAP73, ZNF146, KPNA2, ARCN1, SCNM1, IK, GATD1, SKP2, MEMO1, RPL23, RPL11, DTL, IPO11, HNRNPR, DAG1, SF3B1, ATP5F1A, HBA1, SPTLC1, TRAPPC6B, TSR1, HDAC2, PRRC2C, ZNRD2, CSTA, EEF1E1, FBXO9, SON, ALDOA, TUBG1, KCTD5, TRIM37, AZGP1, MRPS6, SELENOS, TRA2B, KBTBD6, KRT78, CEP78, PRPSAP2, MFN1, EZR, ALG1, KRT2, CHERP, HAUS3, NOC4L, KRT16, SF3A1, COMMD8, NXF1, LMNB1, PIGR, ANXA6, DCAF11, S100A16, RICTOR, CBX5, PLOD2, SNRPB2, CUL7, MIB1, FBXW2, POLD2, SNX9, CTNNA1, CLU, MRPL30, GLS, CDC45, LRRC47, CIAO2B, CCNL1, KEAP1, ARG1, SERPINB12, PRPS2, LANCL2, TNPO1, COX17, KIN, EIF2B3, CPSF1, BRD7, GCLM, SUZ12, GEMIN8, FANCA, PFN2, CEP290, CDK17, EXOC1, SRP9, CFAP20, COMMD2, MON2, CWC25, PLK1, SMARCA4, MED24, EPB41L5, TARBP1, RBBP7, EEF2, RPLP0, AP3S1, CNOT9, RANBP17, PAXBP1, FIP1L1, ACTR1B, CUL1, HDAC3, ANXA1, AP3B1, RAI14, SCOC, NOL7, ILF2, RAE1, CDK5RAP1, GRB2, MRPS9, RBX1, ATRIP, TIMM50, CDC23, NCKAP1, PCBP2, AZI2, FASTKD2, RPS12, MRPL58, UFD1, NISCH, FLG2, MPRIP, VDAC2, STRAP, HSBP1, TRRAP, MTDH, SCYL2, MRPL46, LARP7, DCTPP1, SREK1IP1, CUL3, TRIR, TOMM70, S100A7, RPF2, SUMO1, OPA1, BUD23, FBH1, DOCK4, CLP1, EXOSC1, LYAR, GAR1, PHGDH, MCM4, PREB, MAP4, CCNK, DDX42, PCNA, MAP3K6, MAP7, MVP, FLG, SRPK1, ANAPC7, ERP44, RPAP1, GNB1L, MED10, PRPF38A, TELO2, ZYG11B, HAS1, TRIM62, CIRBP, RPS2, LRRC28, MATR3, GTF2I, PINX1, DDB1, U2AF1, IFT122, PURA, COMMD6, DDX55, HADHA, CLPB, PDCD11, PHKA2, U2AF2, RFC1, ARL14EP, LSM3, BOLA2, POLD3, SRSF2, DDX52, THOC3, HERC1, ATP6V1E1, USP54, FBXO46, GEMIN2, PSMA7, FNBP4, PSMD13, CPSF6, TMPO, NUP107, ECH1, PDS5B, FTSJ1, FBXO22, CMSS1, TUBGCP4, ELP1, HAUS7, TARS2, EIF3A, FAR1, WDR77, NIN, NUP50, MCCC2, GCN1, TBL3, SCRIB, PRDX5, AKAP8, GAPDH, RPS14, INTS3, POLA2, TSC2, PCCA, HAUS4, ATP6V0D1, HECTD1, KLHL9, ESYT2, CEP131, PPP2R1A, SRSF9, PSMB3, ASCC1, RTRAF, CAPZA2, POLR1D, WRNIP1, RNF20, RIOK2, TTR, MYO1D, UGGT1, DDA1, TFIP11, NEFL, BRIX1, KRT13, COPS8, CUL2, AP5M1, MICU2, MLLT1, C19orf53, ATP6V0A1, DDX1, MTPAP, CEP85, EMG1, RPS10, PDHA1, BTRC, INTS13, EXOC6, MYCBP2, WDR73, SRSF4, G6PD, GSR, CNIH4, H3-7, FBXL8, ABI1, RECQL4, ATP6V1A, HNRNPA1, CALCOCO2, BRD2, RPS28, EDC3, HACL2, RBM10, KLHL7, ATP2A2, COX15, RBM14, ARHGEF2, PKM, WDR6, HSPA9, XPOT, TPP2, KRT5, TTC14, PPP2CA, SPTAN1, FBXL5, FABP5, CCT6A, POLR1B, CCT3, KHSRP, PRPF19, SNRNP35, HECTD4, GTF2F1, NDUFS2, DDX6, ISOC2, SMARCAL1, GOLGA2, CDC42, MOGS, WDR12, TMA16, RPN2, SNW1, SUPV3L1, CCNF, HDAC6, NAT10, B3GALT6, MAPRE1, KLHL13, SEC24B, CCNL2, HNRNPH1, SSB, ATG14, CDK4, ZC3HAV1L, SMC4, NUP205, TCP1, MCM6, AKAP8L, SCLT1, SEC24A, PSMC4, SLC25A11, NHP2, SNRPF, MED17, MRPS5, HSPA8, EIF4A1, CLTC, NSL1, AXIN2, DUSP11, BTBD9, STAU1, RO60, YWHAG, HSP90AA1, SLC25A17, GLG1, CAPZB, MFAP1, DCAF4, TAX1BP1, AURKB, DNAJC8, KRT17, RPL4, TIMM44, HYCC1, ELAC2, DCAF6, MAP9, ZZEF1, OBI1, RPL10A, HMGB3, TRIM25, SEC13, TIPRL, DHX15, GLB1, SF3B6, MID1, LBR, NUP85, SRSF11, VPS18, DDX24, NOLC1, RPA2, CIAO1, RPL22L1, INTS10, AAAS, LAMTOR4, BLTP3A, CIP2A, MTHFD1L, PDE4DIP, SEH1L, RPS5, TKT, ZMAT2, FBXL12, ESRRA, ANKRD52, EID2, RPA3, MRTO4, C12orf43, RARS1, GADD45GIP1, ALB, DOCK6, TRIO, SMC3, CIRSR, SF3B3, SUGP1, DDX17, CHUK, AAMP, KIF2A, PRPF3, ELAVL1, RNF10, PIK3R2, PSMC1, KDM1A, VHL, CCNA2, TSR3, BICD2, TRIM65, SQSTM1, USP25, DHX8, MAP3K5, PABPC1, DOCK7, RRP1, NCAPH2, ASF1B, RSRC2, DNAJC7, RPS11, SLX9, CDCA8, COPE, CCDC47, NAF1, TRAPPC4, UBAC2, TCHP, PC, ANAPC4, NRDE2, CALU, DCD, MYH14, SPTBN2, PSMD11, CDC40, UTP20, SLC25A13, IFT20, RPS27L, HDLBP, RNPC3, USP11, IQSEC1, MPP2, RPL10, SKP1, TSPYL1, BRK1, RBBP6, TTK, IRAK1, PSMD9, INTS6, CAPZA1, PSMD8, ATM, CASK, THADA, EIF3M, USP19, PYCR3, PSMB6, MCM3AP, NUP160, MED6, COIL, G3BP1, AGK, COXFA4, DDX54, SKIC8, NAA10, KPLCE, NOP14, RPL7, SEC31A, ELOF1, ANAPC10, HNRNPM, EIF2S1, EXOC3, LUC7L2, HDAC1, RNF213, FLOT2, GUSB, UPF3B, GNAI3, POLR2L, LYZ, TAF2, AXIN1, ACTR1A, CNN3, P4HA1, DNAJC16, PIGT, SNRPE, SNX18, MRPS34, RPSA, MRPS25, KLHL42, ETNK1, TRAPPC8, DCAF12, ECD, PIK3R1, MRPS28, PUM1, GPRASP2, RPS9, NBN, TOP3A, GLRX5, ABCF2, PHAX, KIF7, TCEAL4, GPALPP1, SMCHD1, MOV10, COPA, RPL28, PHLDB1, FARP1, VPS16, SLC25A5, SNRPD3, KPNB1, FAM76A, HAUS8, VAC14, APOH, CTH, SEC24C, EIF4E2, PWP1, IGF2R, ACACA, BICD1, COPS4, LTF, PPIL1, PPIG, PCCB, OSBPL8, USP7, ZFPL1, IGF2BP1, EXOC6B, CAD, MIF, ZC3HAV1, H1-10, HSPD1, KLHL22, DKC1, NAP1L1, RNPEP, DPF3, NEFM, POLR2B, HNRNPUL1, BTBD1, PPFIBP1, LRPAP1, FNBP1L, SF3B5, EFR3A, DDX5, RPL26, WDR59, COPB1, NT5DC2, METTL13, GLRX3, TUBGCP3, ADD3, SLC16A1, NUMB, RBM4, TCF25, MRPL47, PSMD2, CFL1, EPRS1, DNA2, RPL15, RPL5, SHB, RMND5A, PEF1, CDH2, NCAPD2, PPP6R1, HAUS1, CTPS1, CARD10, NELFB, KLHL11, RRP1B, CBX4, VPS13D, XRCC5, RPS8, SNRPD2, DCAF5, CTR9, ABCF1, HDHD3, MCM7, RPL29, RIOK1, PI4KA, SF3A3, PSMB7, SPTBN4, MCMBP, ARL6IP4, CENPF, CEP55, UBE3C, KIF14, RPL19, SEC23A, CWF19L2, PLEC, RPL13, AP5Z1, DNAJA1, BARD1, TUBB4A, SSX2IP, CRBN, COPS7B, MRPL15, MTIF3, AP3M1, ACACB, RTF1, HSPA5, WDR91, PABPC4, SSRP1, IGFBP6, AHSG, FBXL20, DCP1A, PIK3R4, HDGF, EXOC7, COMMD3, DYNC2H1, CDK9, MYH15, TXNDC12, FTL, NOC2L, PHKG2, MYH9, ERCC2, GEMIN5, TUFM, DDX18, SDF4, SERPINB3, CP, TBC1D10B, NUP43, KNTC1, HNRNPH3, MRPL48, PRPF8, MIS18A, B2M, SRPRB, ABHD10, SYF2, TYK2, CTNNAL1, EEF1D, RBM42, SAP30BP, GTF3C5, COMMD4, HEATR1, BIRC6, PARP4, NCDN, RABEP1, SNTB2, ARMC8, TRAPPC1, TRPT1, UBXN7, MORF4L1, BCLAF1, TBK1, SGF29, CARS1, HMGB2, POLR1A, PSMA3, PCNT, PSMB5, HDGFL2, DYNC1LI1, SERPINA3, PLS3, PTPN13, UPF2, SLC25A4, NUP88, GRSF1, ZMYND19, NUP54, SFXN4, CASP14, ENY2, RABL6, EIF4G2, TRA2A, GNL3L, SNRPD1, CAND1, PRDX4, IPO4, FTH1, ZFYVE26, DAP3, MRPS18C, BUB3, BMS1, HSPB1, ELP6, DDX49, MCM5, RAB11FIP5, PRPF4, SYNE2, RNF40, RRBP1, MRPL57, RPLP2, MTOR, RPL35A, CWC22, INTS1, TXLNA, PCBP1, TYMS, PEX6, SF3A2, HSDL2, PRDX1, LRR1, PSMD12, ASCC3, SNRPA, HSD17B4, FBXO45, IRS4, CHCHD3, CEP250, CARM1, DNAAF5, MRPL24, TAF10, KIFAP3, SRP14, WDR35, MRPS12, LMNB2, KLHDC10, CNOT7, RBM23, ZNF207, TUBGCP5, BRD9, COPS9, UTP25, BID, RPS15, AGT, RCC1, ACLY, CACTIN, BCOR, GPKOW, NCAPG2, PPFIA1, ADRM1, INTS7, SRSF6, RPL22, NCAPD3, SLC25A3, MZT2B, GTF2F2, IQGAP2, H4C1, GATAD2A, SLC25A1, SACK1D, PTCD3, SNRNP200, SMPD4, FASN, EIF5A, UCK2, RPS6, GID4, DCTN1, SSR1, FBXO11, AHNAK, IARS1, PPP4C, FAM32A, C3, RPL35, PRPF31, CCDC124, P3H4, CACHD1, TRIM27, DCAF13, SRSF7, MAGED1, PIN4, BRD3, ORM2, HPX, TMOD3, LMNA, XPO1, RRP36, GPC6, PIP, SFSWAP, USP24, PTOV1, C1orf35, KRT14, GEMIN4, USP16, GRAMD1A, ELL3, ILK, SYNCRIP, KRT10, KPRP, PLPBP, ALDH18A1, RPL7A, FEN1, CEPT1, PHRF1, TANGO6, GRN, FBXO44, RPL32, MYO1B, NUP153, MAT2A, PSMC5, HPS6, BEX3, DHX16, RACGAP1, IFT52, EDC4, MIOS, RPL37A, SCAF4, ESF1, PRPF40A, KCTD6, SLBP, COX6B1, MED14, CSNK2B, DDX46, AIP, BTF3, SMU1, DEDD, EIF3K, ATAD3B, NOPCHAP1, MRM2, RING1, IDH3B, RPS16, TSG101, ANAPC1, TMA7, RPL3, DDX41, LRRC14, RPS25, SDE2, GOLGA3, UPF1, CDC27, COG4, IFT46, HP, COASY, GNB1, PBXIP1, ILF3, ELL, ATP5F1B, ESPL1, FBXL2, RMI1, TRAF2, KLHL17, NUP37, YWHAH, POLDIP3, HAUS6, RNF126, ECT2, INTS4, ASCC2, DIMT1, KRT12, TBC1D4, CD2BP2, GID8, PELO, BBX, RPGRIP1L, ASB8, PRDX6, RBM26, AACS, CTSA, GTPBP1, NOP10, WDR19, SRSF1, GMPS, BRD4, PRPF6, USP34, HACD3, CISD2, CDKN2A, DNAJC13, SCD, CEP83, TRIM28, YPEL5, SLU7, INTS2, HRNR, CCT5, DBT, DHCR7, NONO, IMMT, MAIP1, NCOA4, ARB2A, ZNF593, SPG11, ARGLU1, EIF3I, SEC16A, BCKDK, NIPSNAP2, NKTR, PLRG1, COG7, UBR1, KIF5B, MRPS10, MANF, UBQLN1, RPS4X, FRG1, PHF3, UVRAG, NOL9, KPNA3, CLINT1, DHX36, LRCH3, IPO9, ALYREF, FARSB, HTATSF1, SPRYD3, YBX3, COPG1, AP5B1, APEX1, IFT22, SUN2, SNIP1, GLA, SUGT1, FBXO42, IMPA2, TRPC4AP, TBCD, HADHB, SESTD1, CNOT3, CDC25B, CCDC8, WDR81, HNRNPA3, POLR2A, GPATCH8, BRWD3, NUSAP1, CEP350, PCMT1, SUPT6H, RBM8A, GPN3, NKAP, KLHDC3, VPS72, CUL4B, WDR75, DDX20, KIF3C, P4HB, FBXW7, PRP4K, NUCLEOLIN, CUL4A, OAT, TCAF1, ANAPC2, CRKL, PGAM5, EIF5B, ZRANB2, MID1IP1, DHX9, PDK1, BOLA1, PDCD6, EXOSC5, SEC23B, RCBTB1, CLPX, DMD, VPS53, RBM27, DHX29, CPSF3, POLR2I, MAPKAP1, POLR2H, KLHL18, POLR1F, USP9X, TCEANC2, TSLIG3A, INTS15, TOR1AIP2, ALKBH5, RPS27A, PPP2CB, GATAD1, LSM8, UBE2L3, PRPF38B, INTS11, MRPL39, MRPS16, NOP56, MRPL53, FBXL15, RSAD1, PRDX2, CCDC138, PPP6R2, POLDIP2, ATRX, SNRNP40, PRCC, STUB1, RPS20, RBM39, MPHOSPH8, MICU1, SKIC3, FBXL3, FLNA, RNF187, CARHSP1, PPIL2, PCF11, GANAB, STIP1, CFI, COPS2, NDUFB10, SKIC2, CLASRP, NKAPD1, LUC7L3, NUP35, RACK1, MED23, HDHD5, EIF1AX, SRRT, RPS27, DYNLL1, TRPC5, UBR5, FAF2, WDCP, LACRT, DNAJB6, SERBP1, PSMD14, DCAF7, PSMB1, NDUFS3, NME7, SF3B2, S100A13, PLOD1, RPL30, COG2, EMD, CDC73, CDK5RAP2
